Source: Rummagene, which extracts columns of genes from supplementary tables. Genes are given as human symbols even where the study used another organism, and not in the table's order.

Genes (8): TRPM5, TRPM2, TRPM3, TRPM4, TRPM8, TRPM6, TRPM1, TRPM7
Column: kchl-09-05-1075675.nxml--TRPM
Caption: homology; TRPM1/TRPM3, TRPM4/TRPM5 and TRPM6/7, with TRPM2/TRPM8 being distinct proteins from the other groups (**Table 1**)  Ion selectivity of TRPM subfamily: The TRPM subfamily consists of 8 members. All TRPM channels are cation channels and ion selectivity is diverse as shown in the tableTRPM1TRPM3TRPM6TRPM7TRPM2TRPM8TRPM4TRPM5

Paper: PMC4826135
